Paper: PMC5327566
Source: Rummagene, which extracts columns of genes from supplementary tables. Genes are given as human symbols even where the study used another organism, and not in the table's order.

Column: 13223_2017_Article_184.nxml--Gene_defect
Caption: other PID are currently at various in vitro and in vivo pre-clinical stages (Table **1**)  Preclinical studies of GT for other PIDRAG-1 and RAG-2DCLRE1CCD3γAJ2PNPZAP70CIITACD40 ligandFOXP3PRFSH2D1ABTK
Genes (7): BTK, CIITA, DCLRE1C, FOXP3, PNP, SH2D1A, ZAP70
